Gene lists read by software from the paper's tables and supplementary files (Rummagene). Names were converted to human gene symbols, whatever the organism studied; row order is not kept.

Genes (289): CDH13, WNK4, ASIC1, TFAP2E, LRRN4, VASH1, APC2, ZFHX3, HOXB2, TBXT, SCUBE2, PHYHIP, HRK, ADAM12, COLGALT2, ST3GAL5, CDH8, NAV1, ADAMTS17, TAP1, GATA5, MX1, EXOC3L2, RGS10, NFKB2, CHL1, CACNA1A, ENTPD3, KLF4, PYY, MEGF11, DENND3, EPHA8, SHANK1, OGFOD3, VAX2, COL5A3, KCNIP1, KLF1, CYRIA, CACNG6, NDUFS7, IL20RA, ESPN, CAMK2B, BLVRA, ABR, HOXB3, TBX1, ADGRG6, GRM2, BAIAP2, FGF5, ABCC4, EBF3, GREM1, PDE10A, MBP, COL14A1, DCHS1, FOXN4, VSX2, LIPG, BAALC, TAGLN3, WNT7B, THBS4, PNMA2, SLC6A3, SLC4A11, RASGEF1A, SEMA5B, TBX4, ADCY1, RAB3IP, MYO10, SLC60A1, ONECUT2, KCNK12, ZNF365, ITGA9, STK32C, GPR157, BARX2, PRKCA, LIMS2, ANKLE1, ADAM15, TGFBR3, BEGAIN, PLXNC1, LRP1B, LOXL3, THEM6, SLC66A2, CRTC1, CCDC3, RNPEPL1, VIPR2, SLC24A4, EMILIN3, KLHL35, CTNNA1, SPSB1, CELSR2, YES1, SMOC2, HSPA6, TACSTD2, ZBTB16, UNC80, IGSF21, CDCP1, MCC, PTGR3, HNF1B, ETV7, COL13A1, STXBP6, FAM131B, WNT6, ADARB2, KCNJ5, ASTN2, ZMYND15, SHH, LIMCH1, TTYH1, SLCO4A1, CLIC5, BTG2, PROKR2, MSI2, DLL1, PDZD2, SAMD11, CLIC4, SLC1A2, GPR88, GNAS, TNFSF9, CDC20B, H1-10, ABCA1, HTATIP2, ITGB4, MECOM, TLNRD1, PRKCB, CCDC92, CELSR1, UNC5B, ZNF664, ADGRA2, GDF7, ABO, LDLRAD4, OVOL2, KCTD15, MYH11, COL9A2, TBCD, RASGRF1, TRIM31, LHX6, GSTM3, SLC38A3, BIK, SMTNL2, CHST1, IMPDH1, PTPRN2, CACNA1D, AMDHD1, F13A1, FBXO39, BNC1, PER3, GALNT10, NID2, AJUBA, PHETA1, DLK1, LRRC59, RUNX3, ANK1, EPHB3, UNC5C, COL4A3, FOXI2, SYT7, EPHB1, GAST, SLC6A7, RAMP1, ST6GAL2, BACH1, ACAN, WLS, NRXN2, EYA2, ITGB2, SLC1A4, OSBPL5, HABP4, ETV5, KCNK17, SPON1, PDE4DIP, FGFRL1, CRABP1, MACF1, CR2, HIVEP3, HOXC8, ARHGAP22, ROR2, FARP1, SYNJ2, TET2, MYCBP2, ARHGEF7, NTN1, MAGI2, OPCML, PYGO1, NDRG4, GRIN2C, TBX21, CNTN4, MSC, SLC9A3, PRR16, HLA-F, TP73, GALNT14, ULBP3, TMEM106C, DCAF4, SLC16A10, ADAMTS2, CEMIP, PSMB9, RELN, SHF, KCNQ1, KCNAB3, ADORA2B, SCUBE3, KCNA6, ST14, CCNO, RIBC2, SLC6A20, RGS6, PLEC, SNCAIP, ABAT, MYO5A, ARHGAP26, RNF39, GFI1, ADCY4, RAI1, GUCY1A2, FZD1, CHD5, RARRES2, ABLIM3, NAV2, FGF20, GRM1, PAX8, PON1, FOXP4, SEPTIN4, TMEM163, LASP1, SFRP1, CAMK2N1, CPT1A, PRDM16, IL12RB2, MAPT, THBS2, SLC47A1, GALNT18, CXCL12, AMPD3
Column: ACEL-19-e13197-s002.xlsx-S6_HighHerit_PCGT_GeneMatch-Unnamed_1
Caption: hypergeometric FDR Q‐Values < 0.05 (see Table 2; for full ontology results, see Table **S4**)  Table S4‐S9  Click here for additional data file

Paper: PMC7431820
